Gene lists read by software from the paper's tables and supplementary files (Rummagene). Names were converted to human gene symbols, whatever the organism studied; row order is not kept.

Genes (7): ACTA2, VWF, MYH7, MYH1, PDGFRA, PAX7, PTPRC
Column: supp_gr.268482.120_Supplemental_Table_S4.xlsx-Supplemental_Table_S4-Unnamed_1
Caption: Supplemental Material

Paper: PMC8647829
